Source: Rummagene, which extracts columns of genes from supplementary tables. Genes are given as human symbols even where the study used another organism, and not in the table's order.

Genes (24): NR1D1 HLF TEF DBP TIMELESS RORA NFIL3 RORC BMAL2 CRY2 PER2 FBXL3 BHLHE41 PER1 NR1D2 PER3 RORB BMAL1 CRY1 CSNK1D CLOCK NPAS2 BHLHE40 CSNK1E
Column: 12935_2023_2926_MOESM1_ESM.docx-1-symbol
Caption: were retained. The clinical data of the patients can be found in Additional file **1**  Additional file 1: Figure S1. Differential gene analysis of circadian subgroups. (A) is the dotplot of expression of selected circadian genes between GEO-collected normal cervical tissues (101) and GTEx normal cervical tissues (13) (upper), and integration analysis of normal cervical tissues (114) compared with TCGA-CESC tumor tissues (304) (down); (B) is the heatmap of circadian candidate genes from a validation dataset GSE9750 (normal=23,tumor=33); (C). Differential gene heatmap between high and low-risk groups; (D). Differential gene volcano map between high and low-risk groups. Figure S2. Prognostic value of KRT24 in cases of OS or PFS. (A) is time-dependent AUC analysis of KRT24 in OS, with each broken line represents the change of the AUC value at the indicated time point; (B) is time-dependent AUC analysis of KRT24 in PFS; (C) is time-dependent ROC analysis of KRT24 for 1, 3 and 5 years’ PFS. Figure S3. (A) Circadian gene expression between high and low risk groups; (B) is the survival plot of patient separated by the risk model in TCGA-CESC; (C-D) are multivariate cox analysis of OS and disease free survival (DSS) of patients in TCGA-CESC by TNM stages, CCL20, KRT24 and GNB2. Figure S4. PPI network of core genes derived from transcriptome DEG analysis between high-risk and low-risk groups. Figure S5. Validation of CCL20-OE U14 cell lines.(A) Immunocytochemistry (ICC) of CCL20 expression for U14 cell lines of NC (NC-CCL20) (left) or overexpression (OE-CCL20) (right); (B) is western blot (WB) plot of NC (left) or OE (right), with HSP90 as the loading control; (C) is the flow cytometry plot of NC-CCL20 (left) or OE-CCL20 (right); (D) is the qRT-PCR results of CCL20 with blue indicating NC-CCL20 and red indicading OE-CCL20. Table S1. Baseline data of TCGA-CESC patients in TCGA database. Table S2. CNVs of 24 circadian gene signatures in TCGA-CESC. Table S3. Top20 significant GO analysis. Table S4. Top20 significant KEGG analysis. Table S5.GSEA analysis results

Paper: PMC10184429
